Gene lists read by software from the paper's tables and supplementary files (Rummagene). Names were converted to human gene symbols, whatever the organism studied; row order is not kept.

Genes (5): CD4, EGFR, FOXP3, IL7R, NGFR
Column: DataSheet_1.xlsx-Supplementary_Table_1-Supplementary_table_1_List_of_FACS_antibodies
Caption: done using the Foxp3/Transcription Factor Staining buffer set (eBioscience). Antibodies used are listed in **Table S1**  Click here for additional data file

Paper: PMC8560788
